Paper: PMC7467955
Source: Rummagene, which extracts columns of genes from supplementary tables. Genes are given as human symbols even where the study used another organism, and not in the table's order.

Column: 432_2020_Article_3298.nxml--Gene
Caption: the process of carcinogenesis, including but not limited to hepatocarcinogenesis, we further focused on **2**  Genes showing significant inverse correlations between the levels of mRNA expression and DNA methylation in all of the 75 tissue samples, normal control liver tissue samples (n = 31 and n = 36 for mRNA expression and DNA methylation quantification, respectively), non-cancerous liver tissue samples (n = 22) obtained from patients with non-alcoholic steatohepatitis-related hepatocellular carcinomas, and the corresponding cancerous tissue samples (n = 22) in the present cohortDCAF4L2CKLFTRIM4PRC1UBE2CTUBA1B
Genes (6): CKLF, DCAF4L2, PRC1, TRIM4, TUBA1B, UBE2C
